Paper: PMC5764334 (part 6 of 6)
Source: Rummagene, which extracts columns of genes from supplementary tables. Genes are given as human symbols even where the study used another organism, and not in the table's order.

Column: pone.0190950.s002.csv--Unnamed_125
Genes (71): FGF10, DYRK2, SLC30A1, MMP9, RIPK1, SERPINE1, DRD2, HIC2, INSIG1, FGA, CCL3, TIRAP, AKT1, CLCN2, SLC11A2, VEGFA, KCNIP3, KCNAB3, PODN, RASAL1, CHRNA7, STAT1, SLC27A1, CAV1, CASP8AP2, LIMK1, ENG, OBSL1, ACTB, GREM1, ARHGAP9, CACNG6, SLC7A11, XRCC2, CLDN14, CAB39L, GRIN2C, SLC5A5, SRCIN1, NOG, APBA1, GALR2, LIMA1, KCNK18, PGLYRP1, GRB7, JADE1, PTEN, CMA1, KCNG1, PSEN1, ARHGEF19, ACD, KLHL17, SLN, WDPCP, SALL3, NOC2L, GZMB, GAS6, DNM2, PEAK1, CTSH, IKBKE, WNT3, MAPK8, CYTL1, P3H2, GNAT2, FGF7, MAP3K12

Column: pone.0190950.s002.csv--Unnamed_126
Genes (72): SEMA4C, AGXT, ACTA1, SFRP1, DYRK1B, LPAR2, CD3G, CACNG8, MYLK2, KCNT2, IGFBP3, RPGRIP1L, ARHGEF16, FREM3, RHBDF1, SOX8, MAP3K11, NDEL1, PDLIM7, VASH1, SNX24, PLXNB2, FLVCR1, DLG1, SIK2, SMAD4, DLL1, EFNA2, CHUK, MEF2C, PICALM, LAYN, CACNA1G, FOXD1, ILK, NCOR1, TWF1, NF1, REST, NMUR1, CHRND, SP1, ATP7B, ADIPOQ, GAS1, ERBIN, F2R, HIF1A, LIN7C, C1R, RIPK2, MAP2K6, CCL4, SHH, KCNE4, CRH, SORBS3, CDH24, RHOC, AKT1, NR5A1, ATP1A2, AGT, MBTPS1, GABRR1, EDF1, CCL5, SLC27A5, CCL19, GPHRA, PYGM, TTC3

Column: pone.0190950.s002.csv--Unnamed_127
Genes (73): CYLD, NOS3, SYNDIG1, WNT3, AHCYL1, TGFBR1, CD300LG, UBR4, PTEN, BSPRY, LY6E, VPS33A, AGT, APBA1, S1PR3, CYBRD1, VASP, AKR1C1, CCL19, KCNG2, ZNF384, MAPK7, LANCL2, COL6A3, SOS1, SLC24A1, CATSPER1, TRPC1, MET, AVP, FGF10, ADORA3, CHRD, GAS6, PLXNA1, CMA1, ITGAV, CAPRIN2, KCNK18, MGP, STOM, INPP5E, ARHGEF16, TLR10, ASCL1, CTSC, PIK3CA, HEYL, KCNU1, CACNB3, RIPK1, CHRNA3, BCAR1, KCTD8, SERPINE1, PPARGC1B, CCL3, SFRP2, MYH10, FXN, PLCZ1, RACGAP1, AFG3L2, THBS1, SLC13A2, RCBTB2, SOX4, TYRO3, EDN1, RAX, RELA, PRKAB1, LHX1

Column: pone.0190950.s002.csv--Unnamed_128
Genes (72): FKBP1B, FBXO45, MDK, CACNB3, ESRRA, RDH10, CATSPER2, ATP6V1E1, ARL2, VANGL2, CCL2, PSPH, JPH1, AGAP5, CCL21, HTRA2, ATP2C1, THEM4, KCND2, TGFB1, SLC7A6, ATAD1, SLC11A2, CLCNKA, CHEK2, DAPK2, FZD3, DRD5, MT1E, SCPEP1, KCNH3, WEE2, WNT6, HES7, BEST1, AGXT, LCK, NODAL, CLVS2, LIMK1, EGFLAM, GLRA1, MAP2K6, MAVS, IL13, P2RY12, CACNG6, LIMD1, BRCA1, PARL, HOMER1, GZF1, HDAC2, NKX6-1, MYOZ1, TRIM32, SLC24A1, CUL3, RGS21, CNR1, CYP27B1, C5AR1, FCER1G, S100A7, SOST, SRCIN1, MYF5, PRKD1, MBTPS1, NKX2-5, CD36, HLA-DRB3

Column: pone.0190950.s002.csv--Unnamed_129
Genes (70): CCKBR, MEN1, TRPV6, TBX1, CSF3, KCNC4, WNT1, HEY2, CD47, SKOR1, SFRP2, ARL3, SOCS3, ATP1B1, PMCH, CLIC3, GPR65, PPT1, KCNJ8, VANGL2, ACE, STK11, NIBAN2, TFAP2B, TNFRSF1A, DAB2, ZCCHC2, CCR10, AKR1C1, KCTD16, SOS2, YWHAH, SEMA4C, C3AR1, GNB1, REST, HIC2, LZTS1, EIF2AK3, MTOR, TLR1, DSP, CHRNA7, CAV1, STK25, CACNG8, PLK4, THBS1, ACTA2, MPDZ, CATSPERD, TWF2, IKBKE, HERC1, APOH, P2RX4, CTNNB1, HSD3B1, CCR7, IL2, CEP120, CCL21, SLC10A6, PTK2, LIPE, GJA1, ABHD10, COL6A2, CTSC, PDE1A

Column: pone.0190950.s002.csv--Unnamed_130
Genes (67): FXN, CACNG8, ITGA6, LIN7B, TRPM2, CCR8, TGFA, CSN2, F2R, TRPV2, CUL5, FOXI1, IL1A, WDR62, FGFR3, ATF1, EPHB2, COL2A1, DLL1, CLCN3, RASAL1, EFNA3, UNCX, SLC7A6, ZMYND8, PTEN, EIF2AK1, STC1, CHUK, PCDH12, SCN3B, CARD10, FGD6, SLC25A12, SRF, MT3, CFL1, TULP3, SOX11, TCF21, RELB, FERMT2, PLCZ1, PF4, SHH, SNX14, MYORG, LRP8, KCNG1, GABRA5, F2, HERC2, TRADD, PRDM4, HEXB, VDAC1, PHKG2, CHRNG, ID2, TAC1, TCIRG1, PDLIM2, P2RX3, PMCH, PARL, SIX2, PAX6

Column: pone.0190950.s002.csv--Unnamed_131
Genes (65): SLC25A26, TULP3, EGR2, RARA, LZTS1, CHRNA5, SOS1, AGT, SOS2, SESTD1, PAX2, ATP6V1D, RET, STAT1, CR2, TYRO3, CATSPER1, NR3C1, PIP5K1A, SLC26A2, ATP5IF1, LGALS1, THBS1, ASXL1, CACNA1G, CTSH, DVL2, STC1, MMP2, GAS1, HHEX, ATP2A1, SCRIB, HDAC7, IRS1, YWHAH, NRDC, OSR2, GRIN2C, MEN1, SLC9A3, EPB41L5, FASLG, RDH5, MYO1F, PLCG1, SRD5A1, PTPRF, P2RY1, SCN10A, ACTN2, JPH1, ACE, PEAK1, ADORA2A, HRAS, RXFP1, UMOD, HSPA5, SLC12A2, FGF7, EZR, PDLIM5, BCR, ABHD10

Column: pone.0190950.s002.csv--Unnamed_132
Genes (65): BPNT2, SFRP1, MAP2K1, NKX2-1, GRK7, PTX3, EYA1, SLC25A22, COL2A1, COL21A1, PRKD1, MAP3K9, ATP7B, UTS2R, CEP43, EIF4B, VPS9D1, MYLK2, GPR65, PTEN, MAPK8, NOG, CCL3, PAX6, KLK12, LRRC26, RPS6KC1, TGFB1, SLC22A12, SLC25A12, OSGIN1, SMARCA4, GJA1, TLR10, LAYN, FZD7, ITGA6, GABRD, DUSP19, SLC27A1, JAK2, ANO9, OSM, PAX2, STRN, KLHL17, CAV1, DNAJB2, S100A7, LEMD2, VWF, AKT2, STAT1, CTNNB1, NIPBL, AACS, DSC2, CYTH2, SFTPC, KCNH3, FOXA3, TCF21, KCNC2, HTT, F2R

Column: pone.0190950.s002.csv--Unnamed_133
Genes (64): PTGIS, UGT8, CDKN2D, UHMK1, SIRT1, INPP5K, KCNJ11, CAPN10, ERCC6, ADNP, MFAP1, KCNJ8, NOS3, LPAR3, VEGFC, PIP5K1A, NF1, HTR2B, SERPINE1, BCAR1, ADAM17, CRY1, CCR7, VASP, MEF2C, CXCL12, SEMA4C, EDN1, ENAM, CAMK2N1, PRKRA, CDK5, SOX8, LAMB2, RAPGEF6, FEZF2, PDZK1, LIF, BAX, HEY1, YAF2, SLC25A26, CNGA4, GRB7, AMIGO2, PTBP3, CTNNB1, LTK, EDN3, CCL28, CACNG8, ATP1B1, MT3, SGK3, UBC, JAK2, HOXA5, SERPING1, ARHGDIA, KCNN4, DES, GABRA2, HLA-DRB3, STIM2

Column: pone.0190950.s002.csv--Unnamed_134
Genes (64): ARHGEF1, UQCRQ, FKBP1B, CIDEC, NOG, CD55, SLC25A22, PLXNB2, MARK2, PER1, SLC7A5, ATP2A1, PAX2, RDH11, PTEN, SFRP2, C8G, RET, CLCN1, EMILIN1, ALOX15, PIK3CG, S100A7, DNAJC2, SREBF1, CLASP2, TRAF6, FGF10, KCNN4, CFI, MTMR2, VEGFC, MTOR, CAV2, CYP4A11, PCDHB14, OSM, GABRG1, ATP2C1, SAP18, ATP1B1, RPS14, C3AR1, FXYD2, PTPRQ, TGFBR1, PTH1R, RASA1, SERGEF, RAMP2, LIME1, MYEF2, MAP2K1, IGFBP3, KLK12, EPB41, TNFRSF12A, SLC24A1, CAMK2G, SLC25A10, CCDC85B, MAP3K9, HNF1B, HOMER1

Column: pone.0190950.s002.csv--Unnamed_135
Genes (63): IL11, CNTN2, PCSK4, NF1, SSPN, BBC3, VANGL2, SRD5A3, CCL21, NDUFA13, RAC2, THBS1, SLC30A5, F2R, PDZK1, CCL11, CAT, ZNRF2, AGGF1, LRP8, GABRA1, TACSTD2, JAG2, ASPN, SLC25A38, PTCD2, CTSG, SKAP1, JUP, TRPV2, KCNH2, SERPINH1, ID3, EZR, FOXS1, MEOX2, CACNA1I, ITGB3, FBXW4, AKT2, RYK, ADCY5, GHR, MS4A2, MAPKAPK5, ADCY3, HEYL, DRD3, BBS1, CABP1, CCR1, ATF1, HIC2, MEF2C, DCT, SUN2, PLEKHG7, CLCNKA, CHRNA10, TIRAP, GAS1, CYTH4, ZFYVE9

Column: pone.0190950.s002.csv--Unnamed_136
Genes (57): IKBKB, SLC30A5, CALCA, MSX1, SLC7A5, CD74, PLXNB2, ARFGEF2, SLC36A4, KCNC4, PITX2, MPDZ, CTSH, GET3, LY6E, FZD7, CHRM1, PTH1R, HSP90B1, ARL3, TFAP2C, MICU1, SFRP1, SLC34A3, TET2, NPTN, CDK5R1, TRPV6, GOT1, ADRB1, PAK2, ARHGAP1, ZNF703, FCER1G, PRLHR, SRF, LIMD1, GNG3, SOX11, LIF, ACSL1, NECTIN1, RASA1, GPHRB, FOXD1, AJUBA, KCNN4, AXL, RGMB, SLC9A1, C1QA, JAK1, JUN, CFI, PLRG1, CR2, PCDH10

Column: pone.0190950.s002.csv--Unnamed_137
Genes (58): HOXA5, DHRS3, SATB2, FZD2, ADD3, FZD3, ATG5, WTIP, JUN, SNX2, STRA6, ID2, PIK3R6, SOX4, ASIC3, HTR3E, MT3, OGA, PLEKHG4B, ARFGAP1, GALR2, FGF10, RAPGEFL1, SLC17A7, CACNG8, RAMP2, CHRNE, GABRA5, GDF6, CCL11, ITGAV, MSC, BBS4, ISLR2, PCSK4, PCDH17, MAPK8, PIK3R4, DMP1, CD8A, SLC16A3, ATP1A2, TGFB1, C3AR1, DRD3, FGF7, AKT1, DNAJA3, PLN, CDK5R1, NPPA, FKBP1B, PRKAR2B, LIME1, MAP2K1, PDLIM5, NBN, KCNK2

Column: pone.0190950.s002.csv--Unnamed_138
Genes (57): EIF2B5, CSNK2A1, SOS1, LILRB2, CYTL1, SYT1, WEE1, SERPINF2, PIK3C2A, SLC24A5, SLC36A4, PEX14, FGF7, ELMOD2, PDE6B, BBC3, GREM1, HTR3B, SLC30A1, HTR3E, ACTB, PIK3R1, ECT2, CPT1B, NIPAL4, PIK3CB, MAPK8IP2, THBS4, MAS1, FBXW7, ACADM, ITGA2B, C1QTNF9B, LONP2, ONECUT1, SIX2, TIRAP, TGFA, LEMD3, UBC, GDF5, AGT, WNT3, APBB1, SP3, UMOD, PLEK, CLCF1, RYK, SCN10A, CCNB1, CAMK2G, SLC26A4, MS4A2, SLC1A4, EXOSC3, SCARF1

Column: pone.0190950.s002.csv--Unnamed_139
Genes (57): SLC22A7, ITGA5, ZFYVE16, SLC43A1, SOX8, KCNS3, RXFP3, MAPRE1, HAND1, PRKD1, F2R, NKX2-1, SLC16A3, HOXD13, KCNC2, ATP1A1, HEBP1, PTEN, GDF11, ARHGAP1, CCR7, CCL5, CHRNE, WNT3, MAP2K3, KCNC4, RGL3, EIF4EBP2, SHH, C1QL1, ITGB4, SPEN, GPR65, MICU1, EIF2AK3, SFRP1, ARHGAP29, LRFN1, TCF21, BMPR2, IGFBP7, TYROBP, PEG10, MAP3K2, LPAR2, ATR, ANAPC2, ACTA1, PCDH8, RHBDL1, SLC4A7, MXD1, DLG1, KCNN1, PIK3R1, GRIN2D, ACTN2

Column: pone.0190950.s002.csv--Unnamed_140
Genes (59): FOXD1, SMTNL1, CD36, CDHR1, SKAP1, FLOT2, TUBB4B, NET1, CNTNAP1, ARHGEF15, YWHAZ, RB1, AAK1, EDN3, TGFB1, PDZK1, CPT1B, CBY1, HRAS, CXCL12, BRAF, TRAF6, SCRIB, CCKBR, PAX2, IRAK4, LONP2, SLC30A6, BAMBI, SLC25A20, MEF2C, PTH1R, THBS4, RAB35, PIP5K1C, TBX20, ATP5F1D, ECT2, GHRL, DPEP1, EMX1, BEST4, PRF1, SYNPO, CCL3, SMAD4, HDAC7, ARHGEF1, ITK, CDK5, HNF1B, AAMP, KCNJ11, ITGAV, TPSG1, SNAI1, RAMP2, CACNB3, GRK2

Column: pone.0190950.s002.csv--Unnamed_141
Genes (58): TRPM4, FGD6, LRFN3, SF1, CLCN1, PAX2, CATSPER2, ADM, SLN, USH1G, CLN3, KNCN, PCDHB15, IP6K2, SNCA, ARHGAP29, SH2B2, PGM5, SLC20A1, NPTN, JUN, TMEM231, MEF2C, GPX1, SLC27A4, CLDN18, THBS3, STK11, SERPING1, MYO1F, FGR, NF1, TP53RK, RAMP2, HIP1R, P2RX3, GMIP, PJA2, SRI, PELI2, RHBDL1, GRIN2D, FOXS1, PLEKHG7, MMRN2, CR2, CD3G, CD74, SLC43A1, GHRL, HTR2B, ECE2, TOB1, ATF1, NIPAL4, RHBDF2, CHAT, SMO

Column: pone.0190950.s002.csv--Unnamed_142
Genes (57): IRS1, RAB3GAP1, CCR7, ITGAL, SLC4A9, CLSTN3, HTRA2, CHRNB2, CACNA1H, ESR2, BMP10, PIP5K1A, FBXL3, RIPK2, COL2A1, TPSG1, TNFRSF10A, LIME1, NR2E1, MEF2C, LILRB1, TGFB1, PLCG1, JAK2, SLC25A20, GLI1, NOG, EXOC3L1, CLCN3, YWHAZ, HEYL, DLG1, IBTK, PAX2, ZNF703, KCNH2, STRC, INPP5K, ZER1, AFDN, FOLR3, FGR, P2RY1, ID3, NET1, GREM1, FGF18, MARVELD2, CRK, NR1H4, CAMK2N1, INVS, FCHO2, TRPM7, RHOC, PLEKHG4B, CCL21

Column: pone.0190950.s002.csv--Unnamed_143
Genes (56): TFAP2C, HTR2B, TCIRG1, PIK3R2, HOMER1, AJUBA, CCL11, SMAD2, SLC5A6, TGFBR1, DST, PFN2, RHBDF2, SLC22A6, SCX, CTH, ADAM10, MEX3B, NOBOX, BIRC7, EDN1, KCNK4, BBS7, GMIP, CFTR, SMAD4, DLG1, STK3, ITGA2B, SLC27A4, FGF21, SOS1, CCR1, TET2, SLC30A7, TIRAP, AKR1D1, NKX2-6, PMCH, SFRP1, LINGO1, NEUROD1, ODC1, CHRNB2, C1QA, BMPR2, ERRFI1, KLK8, MFAP5, GLRA1, RPS6KA5, CSK, CABP1, SLC30A6, ADORA2A, PRSS37

Column: pone.0190950.s002.csv--Unnamed_144
Genes (56): SCYL1, UMOD, IGF2BP1, CAPRIN2, RGS2, TNNI3, CHRM1, MDFIC, KCNK2, CYP11B1, FOLR3, GREM1, HTRA2, ATM, GOPC, SLC26A5, KCNJ14, SLC9A3, PEX13, TLR9, ITGB4, CCL21, RB1, SLC39A1, NFKBIE, PIK3R1, PTH1R, YWHAB, TMEM38A, TP53, OVCH2, AANAT, GJD3, SIRT1, CCR8, TWF2, ANKRD1, COL12A1, TLX2, PTPN11, PXN, ARHGAP1, STRA6, EDN3, VANGL2, CRIP1, CCL3, SRI, PROS1, PPP3R1, CSPG4, GPAA1, RANBP10, SRCIN1, INSIG2, NFKBIB

Column: pone.0190950.s002.csv--Unnamed_145
Genes (55): TLR1, ECT2, ARHGEF15, PRKACA, AATF, PRSS37, PDE6A, CHRNB2, SRF, ACTN4, DDN, NCOR1, SMARCD3, YWHAH, CUL5, CEP97, BBS4, FOXD1, STRA6, GABRA5, SNX17, RAB3GAP1, SNAI2, SLC5A6, THBS1, SIX2, CCR7, SSH2, YY1, ETV4, CXCL8, GAS6, SMARCA4, NPTN, GABRD, AGT, HTR3C, LAMA3, IFNL1, KCNJ11, SRCIN1, SLC22A11, SMARCC1, KLKB1, SHC1, CCL4, IRAK4, PXN, BAAT, GPR183, PRNP, CACNG6, SATB2, FOXJ1, CXCL12

Column: pone.0190950.s002.csv--Unnamed_146
Genes (52): SOX10, HRAS, NFAM1, ILDR2, FZD1, PTEN, MT3, NFKBIE, ERRFI1, SIX2, POU3F3, ARID3C, CD74, ARHGAP29, OVCH2, GDF11, MMRN1, MAPK8IP2, MOB1B, PEAK1, ITGA3, PICALM, CD3G, SLC27A4, CD9, LPAR3, CDK5, SLC6A15, SEMA4F, C1QL2, ADGRL1, IDE, SLC9A3, STIM2, IL4, NRARP, KAZALD1, NFIL3, CAPN3, TJP1, TRPV5, AGFG1, TGFA, ACE, TBXA2R, CCN2, ACTN3, MPZ, SLC30A7, CELA1, SLC30A4, CACNG8

Column: pone.0190950.s002.csv--Unnamed_147
Genes (49): CCL21, RBBP8, UBC, NR4A3, STK16, BAAT, CHRNB2, NPC1L1, EPB41, HNF1B, RAB5A, PITX1, AVPR1A, SH2B2, SORBS3, PTPRF, SLC39A3, CTNNB1, MSH2, TRAF4, MAPK15, GHRL, SELENOS, BAD, MEF2C, KLKB1, FXN, SLC12A2, YWHAZ, SNAI1, ARHGEF37, IGFBP5, CGRRF1, TRPC1, MIA3, SYNDIG1, SNAI2, SLC16A4, RHAG, SFTPD, SLC39A1, ENPEP, NMS, FGD6, KCNS3, CATSPER3, HCN3, FZD2, ADORA2A

Column: pone.0190950.s002.csv--Unnamed_148
Genes (50): GHRL, CELA1, ADIPOQ, DVL3, TCIRG1, BTG1, TFAP2B, PTEN, MUC20, FGF18, ESR2, CATSPER2, PDE5A, TRPV2, CACNG6, HTR5A, PSD4, FOSL1, CHRD, CACNA1I, UBE2V1, EFEMP2, APC, GZMH, PEAK1, DPYSL3, KIF22, CYP11A1, FOXS1, CUL5, CHRM4, LILRB2, TGFB1, BMPR2, MYC, CD9, CD79A, TMEM37, AQP8, FOXJ1, OAS1, ALS2, GCG, C3AR1, LRFN1, SLC6A15, ALX1, DSTYK, MARCKS, PLEKHG6

Column: pone.0190950.s002.csv--Unnamed_149
Genes (49): NKX2-1, NFAM1, HACD3, PJA2, CACNG8, CATSPERD, LIMS1, TLE5, HIF1A, TRPV5, CAMK1, FBXO45, LRP4, SH2D3A, CDC20, PRSS48, RPS6KA5, ULK3, NDUFV2, RYK, SLC19A1, ANGPTL3, SLC8B1, NET1, SLC5A6, STK11, POMC, CALCA, AXL, DLG1, BGLAP, COL15A1, GRIN2D, FZD7, ID3, CHRNB2, SLC16A4, POU3F2, OTOP1, SFRP2, RGS18, SFRP1, ADA, SLC30A4, PIP5K1A, TRAF3, PLN, TLR5, CHRNA3

Column: pone.0190950.s002.csv--Unnamed_150
Genes (46): ECT2, GZMH, IRS1, AGT, SLC29A4, CACNA1H, LIMD1, TGFB1, ATP5MG, SMAD2, AQP8, SRCIN1, SIX1, GMIP, NFKBIB, WDR33, ALS2, CCL19, SHARPIN, APC, SDCBP, APH1A, F2, STK16, LZTS1, STK11, JPH1, SCN4A, ODC1, NR2F2, ITPKA, SLC39A9, LAMC1, ATP6V1H, SLC25A10, P2RY1, COL11A1, CTSC, ARHGEF1, PIK3R2, HTR2B, APOA1, CAV1, CASP2, RAP1A, HIF1A

Column: pone.0190950.s002.csv--Unnamed_151
Genes (44): VDAC3, SLC17A7, PRSS48, GAS6, RDH10, LPAR2, NOTCH3, NAGLU, SLC39A3, PFDN1, ZNF703, CAPRIN1, CAV1, GNAI1, KCNJ14, TNS1, ITGB3, FOXC1, PIP5K1A, UMOD, RGS2, MAP4K2, MPL, CST3, YWHAH, SIN3B, CCN2, TLR4, TLR1, GHSR, CHRNA10, GREM1, OSR2, ARHGDIA, TRAF6, CCL8, STARD5, EGLN1, SLC19A1, GABRA5, FNIP1, NR3C1, CTRB2, EXO1

Column: pone.0190950.s002.csv--Unnamed_152
Genes (47): SFRP2, CRYM, GNA11, PLAG1, PLEKHG4, TRPC1, FOXC1, CACNG6, EXOSC5, TNNI3, PHKG1, TNS2, KCNJ9, ATP1A1, F2R, SLC67A1, FOXD1, TMIE, DIO1, ATP6V0A2, MNDA, CXCL12, FGF19, TRPV2, PLXNB2, CTCF, P4HA3, PRSS21, CACNA1I, TLR2, NOS3, TJP1, SLC25A10, GABRA2, OGDH, GRIN2C, ADAM17, F2, THBS3, LILRB1, SLC30A1, ARHGEF37, FLT3, RHOC, BBC3, NOG, FBXW7

Column: pone.0190950.s002.csv--Unnamed_153
Genes (45): CACNG8, RHOA, DRAP1, CNTN2, CAV1, DLX5, TPM1, KLHL17, FPR1, DGKZ, NFAM1, VASP, KCNK4, CALR, HIF1A, SLC39A2, CLCN2, NOS3, ATP5IF1, TNFSF4, PLEKHG6, FGF7, SLC5A1, ING1, ADIPOQ, OVOL1, ERRFI1, CLDN20, MYO1A, SDCBP, SLC17A7, CFTR, C1S, CHRNB4, SFRP1, AANAT, EOMES, SLC8B1, CLEC3B, B4GALT1, TNK2, ACE, LZTS1, SLC1A4, CTRB2

Column: pone.0190950.s002.csv--Unnamed_154
Genes (45): CHRNA6, CAV1, HEY2, CXCL12, GPHRA, IKBKB, B4GALT1, CTNND1, SH2B2, EDN1, PRF1, MAP3K10, ING5, SSH3, MDK, GNAQ, FGF18, ENPEP, FKBP1B, NET1, CYP1B1, CCL21, CLN3, CST3, THBS4, CCL5, ZNF85, MGP, SLC39A9, LZTS1, NPHS2, SRD5A1, TLR4, ASPM, SEMA4C, SFRP1, ATP2A1, PRSS21, CCL11, TRPC1, GABRA1, AVPR1A, CRYM, PRSS50, ANG

Column: pone.0190950.s002.csv--Unnamed_155
Genes (46): SCN1B, PLEKHG4, UBE2V1, MTDH, GJA1, CYP4F2, ADIPOQ, CAPRIN2, TRPC1, CCN2, TAS2R4, SPEN, ZNF354A, MYC, PIK3R1, FGF17, C1S, KCNN4, CFI, MYD88, LRRC17, SLC16A1, ARHGEF5, VEZT, COL6A6, HOXA5, LPAR3, PRSS38, ERMN, PPP3CB, TYRO3, EDN1, MARK2, TTL, SEMA4F, SLC39A10, F2R, HOMER1, CHRNA6, MYF5, MAPK9, AKT2, TCF21, SLC1A4, ATP1B2, UCHL5

Column: pone.0190950.s002.csv--Unnamed_156
Genes (43): LRRC4, TLR5, BNIP3L, LBP, SLC46A1, MAPK7, CLN3, SRD5A1, SIX1, CHRM4, F2, STK11, JPH1, BMPR2, FOXJ1, C1QTNF9, SLC30A1, PRSS50, LRP4, CACNB3, FGR, NOS3, ECT2, PLA2G7, RYK, POU4F1, CACNA1I, FKBP1B, VASP, APOA1, E2F6, DLX5, SSPN, ENKUR, RET, HTR3B, LIF, CACNA1H, LPAR2, PARP1, PDE6H, THBS1, FOXA2

Column: pone.0190950.s002.csv--Unnamed_157
Genes (45): C1QL4, CDKN1A, PRSS38, ISLR2, MT3, GHRL, GHSR, CTSZ, CNN1, SLC39A2, DUSP3, ARHGEF5, BIRC2, ANG, SMO, SLC39A6, KRIT1, XIRP1, ATF2, SESTD1, ZACN, ABCB4, P2RY12, ADCY6, ALX1, ASGR2, MPDZ, TFAP2B, STRADB, MEF2C, TLR1, TIRAP, SCN4A, APH1A, ATP2A1, TNFAIP1, HFE, SLC16A1, CAV1, CATSPER3, CCL3, SRF, PLIN2, PIK3R2, TMPRSS11D

Column: pone.0190950.s002.csv--Unnamed_158
Genes (40): ATP2A1, TGFB1, SLC46A1, CHRND, LILRB1, EIF2AK3, MASP2, CTNNB1, SLC11A2, ABCC9, CACNG8, VDAC1, NPC1, TLR9, SCX, TRAF6, RABIF, SOX11, SLC39A6, EIF2B5, ATP6V1H, SCRIB, TRPV6, CORO1A, SRF, NKX2-1, RDH10, ITGB4, SAP30, PELI2, GDF5, SCARF1, UNCX, CFL1, MYH10, NOTCH3, SLC23A1, CCL19, MPDZ, CCL5

Column: pone.0190950.s002.csv--Unnamed_159
Genes (41): APOE, IRS2, TMPRSS11D, SLC39A10, INPP5K, ADORA2A, TYSND1, CLCN2, EIF2B4, MYH4, ACTN4, C9, HDAC2, MNDA, DSP, CHRNA10, AKR1C1, EDN1, HTR3B, CCR3, HHEX, KCNK15, RIPK2, GJA1, TIMP2, FOXC1, ADRB3, DDN, CTNNA1, PIK3R1, HOMER1, GDF9, KDM5B, INVS, SNAI2, SLC9A3, CYP27B1, PLIN2, VGF, ITGAM, F2R

Column: pone.0190950.s002.csv--Unnamed_160
Genes (42): TPCN1, OVOL1, PTH1R, ADRB3, APC, MYH8, ADCY3, OPN4, CDA, HNF1B, STK11, RBM15, MASP2, RAB14, YWHAB, CACNB3, F2R, CA4, RAP2A, SLC23A1, CHRND, CALR, RCOR2, ANG, WNT8B, DRD3, SESTD1, C7, CCL21, VASP, ATP6V0A2, CCN2, CCL19, SEC11A, DUSP19, GNAI1, F11R, EIF2B2, REST, FERMT2, FOS, SPN

Column: pone.0190950.s002.csv--Unnamed_161
Genes (39): TYSND1, SNAI1, CHRNB2, SLC39A6, SLC9A1, CAMK2G, BHLHE40, ATP6V1A, ITGAV, KRT14, IDE, HAP1, SIX1, TMEM67, PRSS12, MINPP1, PIK3R2, GCG, FZD2, IKBKB, STAT6, CACNA1H, SCRIB, NFATC3, GJA1, TRAF6, CRYAB, MICU1, NPHS2, RELA, COL11A1, VAMP3, COL5A2, PAX6, KCNIP2, KCNIP3, CHRNA3, DNAJA3, CSN2

Column: pone.0190950.s002.csv--Unnamed_162
Genes (39): DIABLO, DST, NR3C1, MAPK9, PARD6A, ZNF354A, STK3, FKBP1B, IL11, KCNK7, S100A7, SWAP70, CHRNB2, PGF, PRSS1, RYK, TGFB1, ZEB1, ABCC9, IGSF10, ADORA2A, DMPK, PLCG1, NR2E1, BMPR2, PCDH8, CAV1, SLC11A2, MALL, GRIN2D, LINGO1, NF1, CNTNAP1, CASS4, SEC11A, NEUROD1, CAPN2, INPP5K, TICAM1

Column: pone.0190950.s002.csv--Unnamed_163
Genes (38): RET, RHCG, CCDC80, ING4, COP1, HMGB2, IMMP1L, STX3, MESP1, CCL3, CATSPER1, CHRM4, SMO, SCN1B, CHRNG, SHBG, BNIP3, CXCL12, PRSS12, ATP1A2, RIPK2, MAPK7, RHOA, TIMP4, CTNNB1, CD63, KCNJ12, PLK5, CAMK2N1, NF1, CYP27B1, OSR2, ATP6V0E2, SFRP2, NCK1, TAOK2, MBD1, BBC3

Column: pone.0190950.s002.csv--Unnamed_164
Genes (38): DGAT1, LAMC1, MTMR2, SNAI1, TAOK2, CNTN2, RDH10, PRSS1, SLC2A4, REST, SLC2A1, DUSP3, OMG, CAV1, CTNNB1, PAWR, CHRNA3, PTH1R, ITGB3, KCNJ18, CHRNA5, STIM2, TWF2, CBLL1, ADM, AVPI1, ADA, AKT1, MPV17, PELI1, RHOU, FOXC1, DPP8, NOG, TFAP2B, SLC6A4, ATP5F1E, WNT2

Column: pone.0190950.s002.csv--Unnamed_165
Genes (36): MICU1, PAK2, CTH, ENPEP, SMO, NFIL3, CSN2, CACNA1I, EDN1, NR4A3, SRD5A2, PI4K2A, DAGLB, PRSS12, SCN11A, SOX11, SSH2, BEST1, ATP1A2, IMMP1L, TP53, ZNF703, LAMB2, TTC8, PELI2, PLAU, DLX5, JUP, ZNF136, SLC24A1, ADIPOQ, MGP, CABP1, GLRA1, EIF4G1, F2R

Column: pone.0190950.s002.csv--Unnamed_166
Genes (35): RIPK2, CCR3, AJUBA, PLCG1, LRP10, TMPRSS11E, SEMA4F, CASP8AP2, SOX11, FOXS1, FGF18, KCNN1, LEFTY2, KCNV1, PSPN, C1QTNF8, AQP5, RAB35, SEPTIN3, DPP8, DRD3, INVS, CCL21, FOXA2, EI24, FKBP1B, IRS1, SLC40A1, OSR2, CRP, MMP9, CLEC7A, CLIP3, ADRB1, CHRNG

Column: pone.0190950.s002.csv--Unnamed_167
Genes (35): PTCD2, SLC2A2, ETV4, C1QTNF2, NPHP1, NIPBL, CD19, CACNA1I, POU2F2, MYLK2, APC, SOS1, FOS, PTPRF, KCNAB3, CHRM1, HTR3C, CCL3, NCEH1, TRPV6, TF, SFRP2, F2R, ACE, ZFYVE9, ITGB3, TOB1, CCR7, CHRNA5, SP1, OGA, SI, NAGLU, SMAD4, DVL3

Column: pone.0190950.s002.csv--Unnamed_168
Genes (34): PLAU, HTR3C, CHRNB2, STIM2, NOG, GHSR, XIRP1, CD8A, EPOR, RELA, DUSP6, TLR9, LAMB2, NRARP, MYD88, CAPRIN2, BLOC1S3, ADAM15, TMPRSS9, SLC30A1, KCNT2, RPS6KB1, GRK2, PLN, CRYM, DBP, CATSPER3, PEX19, ASPN, RHCG, CALB1, F2R, SIX1, GABRD

Column: pone.0190950.s002.csv--Unnamed_169
Genes (32): MYL6, DDIT3, F2, TLR9, CTNNB1, ARHGEF1, ACE, NF1, GH1, SMAD4, ZIC1, NR2F2, ATP6V0D1, CCL5, COL11A1, PLEK, GRK2, HBEGF, SLC24A5, ATP6V1A, FZD1, TMPRSS11E, KCNU1, TICAM1, SLC24A1, SEMA4F, TLR2, PRSS56, LRRTM2, PXN, KCNIP2, NPHS2

Column: pone.0190950.s002.csv--Unnamed_170
Genes (33): MPV17, SLC39A5, GZMA, CCL21, CLOCK, LMLN, C4BPA, JADE1, SCN11A, GNAT2, C5AR1, TYRO3, ENPEP, UBP1, AMBN, LTK, ENTPD1, SMO, KCNIP3, PPM1F, AKT1, AP2A1, MYC, ARF6, IL20RB, GAS1, CACNB3, CHRNB2, CD79A, PLLP, CCS, POU3F2, ZFYVE9

Column: pone.0190950.s002.csv--Unnamed_171
Genes (33): DGUOK, CACNB3, SMAD2, RHOA, TMPRSS9, CYP27B1, SLC7A5, SNCA, POU3F3, PNMA1, UCP2, EXOSC6, SIRT1, TNFRSF10B, LRFN1, TRPV6, MRTFB, AIMP1, KCNV1, RDH10, LHFPL5, MAP2K1, FZD4, HDAC7, ATP6V0E2, PLOD2, ATP1A2, SMAD4, CPD, TF, NCK1, ADM, CD79A

Column: pone.0190950.s002.csv--Unnamed_172
Genes (33): APOBEC1, TNFRSF1B, DDX54, LHB, GP9, APOE, ATP6V1A, PRSS56, PELI1, RIPPLY2, ARHGDIA, SLC39A1, ANO9, PLCG1, S1PR3, LAMB2, PROM2, TGFB1, REST, HPR, CAPRIN2, COL8A2, LRRC4B, PLN, ABCC9, SOD1, CCR7, DSC2, NIPBL, CSNK1D, CHRNA3, MSC, TRAF3

Column: pone.0190950.s002.csv--Unnamed_173
Genes (29): OSR2, CYP27B1, SLC6A4, RRM2B, MAP3K9, SLC24A5, PJA2, KCNT2, SRD5A1, PAK2, C5AR1, CAPRIN1, ALOX12, MYL3, APC, NKX2-1, PRSS2, NAB2, ASIC4, PLXNB2, STATH, RELA, MAP2K3, OTX1, SCN3B, ODAM, SI, EIF4E, GZMA

Column: pone.0190950.s002.csv--Unnamed_174
Genes (32): CTNNB1, RPS6, ADORA2A, HESX1, ITK, IL12B, DMAP1, IRS2, F2, PTCD2, LAMC1, SLC6A4, CATSPER1, CCL3, SLC39A5, ERBIN, GZMK, ADAM17, RHOA, CPD, LCT, TICAM1, MAPKAPK5, P2RY1, CNTN2, TGFB1, LRP4, SCN1B, MAP2K1, SDR16C5, KCNU1, CLEC7A

Column: pone.0190950.s002.csv--Unnamed_175
Genes (29): CD19, CALB1, NF1, TOR1A, CCL3, IRF7, KCNH3, GABRA2, NOG, AKT1, DOK1, CHRNA10, VGF, CCL15, PBXIP1, SNCA, KCNJ8, HPR, CUL5, ADAM17, UTS2R, LBP, THPO, PDE6G, SLC39A4, ITGAL, SMO, IGFBP5, PPT1

Column: pone.0190950.s002.csv--Unnamed_176
Genes (27): SMO, COL3A1, DLG5, CCL4, DRD3, DUSP6, CHRNB4, SMAD4, NDST2, MAP2K1, KCNJ8, HABP4, RET, LBP, TGFB1, SOX4, SLC30A4, ADORA2B, MGP, PRSS2, CD55, HAND1, GABRA2, PRSS23, IGFBP2, TLR4, CCNE1

Column: pone.0190950.s002.csv--Unnamed_177
Genes (25): CCR10, ATP6V0D1, TGFB1, GZMK, FGF8, MPV17, CTRB1, CSPG4, CACNB3, SSH3, COL10A1, STIM2, RHEB, UPK1A, RTN4RL2, C1S, NEXN, AMH, CHRNB4, MYD88, SULT1B1, MYF5, IGSF8, SCG2, RPS6KB1

Column: pone.0190950.s002.csv--Unnamed_178
Genes (24): HIF1A, PYGO2, SPO11, CD79A, GABRA1, CTNNB1, NAB2, IFNL1, DMPK, TTL, POU3F3, ATP5PD, SCG3, TLR4, SFRP2, SDCBP, CLPP, TLR2, EIF4EBP1, UGT2B4, AKT1, TOR1A, CILP, FOXC1

Column: pone.0190950.s002.csv--Unnamed_179
Genes (25): GCG, FZD1, FGF19, SCNN1G, CUL5, PRSS23, RET, AMTN, HP, BCAT2, CHRNA6, RYK, CTNNA1, GRK2, PRDM4, B4GALT1, KLRF2, ADCY6, PXN, WNT2, PSAP, NIPBL, TJP1, MAP2K1, CACNB3

Column: pone.0190950.s002.csv--Unnamed_180
Genes (24): TRAF3, ZNF703, ATP6V0D1, SNAI2, MUC20, PLN, P2RY1, SCN3B, IFNAR1, GAS1, PMCH, RHOA, CTNND1, FGF22, AFG3L2, ALDH8A1, RRM2B, TNIP2, LRRC4, KCNK7, ISLR2, SELE, SOS1, CTRB1

Column: pone.0190950.s002.csv--Unnamed_181
Genes (21): CCL11, SLC30A1, APC, HEY2, APOE, ZACN, MAP2K1, TAB1, CSPG4, CLPP, SIRT1, LIMA1, MAP2K3, LAT2, DNAJB2, CTNNB1, AKT1, GPAM, CAMK2G, FCN3, CLEC2A

Column: pone.0190950.s002.csv--Unnamed_182
Genes (21): RAP2A, KCNJ8, SIRT1, HP, ZNF384, MUC17, CATSPER1, PIK3R5, MYORG, ITK, KIF18A, MAP2K1, PIK3CB, KCNT2, APOBEC1, UTS2R, RBP1, OTOL1, MAP2K3, EIF2B4, PRKAG1

Column: pone.0190950.s002.csv--Unnamed_183
Genes (22): KCNU1, DIO2, IRF7, PIK3CB, ADORA2A, BRCA1, NRDC, SOD1, ACY3, SNAI1, APOH, MAL, HSPA5, ADAM17, SOX4, CD1C, CCL28, NDNF, LAT2, VWA1, CHRND, DNAJC2

Column: pone.0190950.s002.csv--Unnamed_184
Genes (22): GABRA2, NR2E1, CSK, SLC12A2, C1QTNF2, CTNNB1, BEST4, TBXA2R, NDUFA13, SFTPA1, NR2F2, TLR4, ATP6V1G3, PPT1, CDC73, FGF8, CD55, MASP2, ADAM17, FZD4, EIF2B2, CHRND

Column: pone.0190950.s002.csv--Unnamed_185
Genes (20): TLR4, SLC39A2, FGR, P2RY1, PDLIM2, PYGO2, OMG, PLCG1, CLDN4, CYP3A4, DNAJA3, CHRNA3, RARRES2, EPGN, ADAM17, SIN3B, FSHB, SLC30A1, CD14, USF1

Column: pone.0190950.s002.csv--Unnamed_186
Genes (19): MYD88, CHRNA10, NHLH2, OSR2, MUC20, CD55, EPGN, BRPF3, LEMD2, CYB5R4, ATP5PF, CLN3, MAPK11, FEZ1, PKLR, MMP9, PCDH8, CTNNA1, GLRA1

Column: pone.0190950.s002.csv--Unnamed_187
Genes (19): SLC39A6, PGF, RMDN3, KCNJ8, CHRM4, PIK3C2A, PEAK1, BCAR1, CXCL9, LAX1, GFI1, ADAM10, P2RY1, FGG, CAMK1, TLR2, SIX1, BCL2L1, RDH10

Column: pone.0190950.s002.csv--Unnamed_188
Genes (18): CPA3, CAMK1, IRF7, NF1, CTNNB1, GNG3, ENTPD1, SHC1, CCL11, CHRNA3, ZNF703, TNFRSF1A, CACNB3, SCNN1G, LAYN, GABRA1, CHRNG, UBA52

Column: pone.0190950.s002.csv--Unnamed_189
Genes (17): ATF2, GNAT3, LAMB2, TLR4, HIF1A, SLC11A2, MC4R, BCAR1, STX12, CCL11, TAB1, FIG4, CHRNA5, GLRA1, NOG, STXBP1, TNIP2

Column: pone.0190950.s002.csv--Unnamed_190
Genes (14): MYD88, PIK3CB, CAPRIN2, CHRNG, RETSAT, ATP6V0C, TAB1, MYEF2, REST, HIF1A, S100A7, HLA-DQA1, ADAM17, GABRD

Column: pone.0190950.s002.csv--Unnamed_191
Genes (15): COL3A1, SNCA, GAS1, HIC2, UNC93B1, POU3F2, CHRNA5, COL11A1, SULT1E1, AQP8, ATP5MC2, GPAM, PIK3CB, CCL1, ATP6V0B

Column: pone.0190950.s002.csv--Unnamed_192
Genes (14): FGR, LAT2, SRF, CHRNA3, PIK3C3, LPAR2, GABRD, NEUROD1, UBB, THBS1, TNNC1, MUC1, ATP5ME, BST2

Column: pone.0190950.s002.csv--Unnamed_193
Genes (14): TLR2, CSK, FGF8, TICAM2, SLC5A1, GPX1, CCL5, AKR1B1, CXCL10, PDE5A, LRRTM2, CAPRIN1, GLRA1, PTCD2

Column: pone.0190950.s002.csv--Unnamed_194
Genes (14): TREML1, SHC1, PYGO2, CCL5, BCAR1, GNG3, CACNB3, PPP2R5B, RPS27A, PLCG1, LAT2, ATP6V0C, STAR, SRF

Column: pone.0190950.s002.csv--Unnamed_195
Genes (13): APPL1, CHRND, ARF6, MTDH, PDCD10, MILR1, CXCL10, PIK3CB, WDR77, MAPK11, DHRS9, RHOB, KCNJ8

Column: pone.0190950.s002.csv--Unnamed_196
Genes (12): SELE, SLC18A2, ATP6V0B, DNAJA3, GALR2, SLC11A2, CAP1, IL12B, RHOA, POLD4, MAPK11, BCAR1

Column: pone.0190950.s002.csv--Unnamed_197
Genes (10): ALDOA, CRYM, ACADM, UBA52, ADRA2B, TRIM56, ATP5MF, CA4, PDE6B, PLCG1

Column: pone.0190950.s002.csv--Unnamed_198
Genes (9): LPAR2, SIRT1, SHC1, MAL, SMAD2, METTL8, ATF2, CCL3, TRPV6

Column: pone.0190950.s002.csv--Unnamed_199
Genes (10): CCL3, ACTA1, SERPINE1, MYO1A, CCL4, SLC23A1, HLA-DQA1, GAL, CFHR5, THBS1

Column: pone.0190950.s002.csv--Unnamed_200
Genes (10): PPIA, ATP5MC3, SLC46A1, UBA52, STIM2, SULT1A1, UNC93B1, MYF5, EOMES, BAG4

Column: pone.0190950.s002.csv--Unnamed_201
Genes (8): ADRA2B, ATP5MC1, KCNJ8, MAP3K6, SERPINE1, LHFPL5, CLN3, CPLX3

Column: pone.0190950.s002.csv--Unnamed_202
Genes (10): EXOSC4, HIF1A, TUBA4A, HSD3B2, SLC23A1, UBB, CALCB, ATP5PB, SOD1, CBY1

Column: pone.0190950.s002.csv--Unnamed_203
Genes (8): THBS1, TICAM2, PLN, UBB, CCL21, FCN3, CGB5, PROM2

Column: pone.0190950.s002.csv--Unnamed_204
Genes (7): FSHB, PMCH, THBS1, ISL1, RPS27A, STING1, BCAR1
